Gene lists read by software from the paper's tables and supplementary files (Rummagene). Names were converted to human gene symbols, whatever the organism studied; row order is not kept.

Genes (6): TNF, TP53, PPARG, MYC, CASP3, IL1B
Column: 12672_2025_Article_2141.nxml-Table_2-Target_genes; 12672_2025_Article_2141.nxml-Table_4-Target

Genes (31): PRKCE, FLT1, NCOA1, TNF, MMP1, BTK, NCOA2, EGF, MYC, PTGS1, CDKN1A, F7, CASP3, FLT4, PRKCD, TP53, TGFB1, PPARG, CALM3, CSF2, MAOB, KDR, CYP1A1, TOP2B, MMP9, PTGS2, SLC2A4, ACTA2, HSP90AA1, IL1B, SLC2A1
Column: 12672_2025_Article_2141.nxml-Table_3-Name_of_genes

Paper: PMC11950527
